Source: Rummagene, which extracts columns of genes from supplementary tables. Genes are given as human symbols even where the study used another organism, and not in the table's order.

Genes (55): ADAP2, AHRR, ALPG, ARHGEF1, BABAM1, BEND3, BMF, CDC20, CEMIP, DDX25, DUS3L, DUSP12, ELAPOR2, F2RL3, FAM222A, FOXB1, GNG12, GTF2H3, HPSE, ITGAX, KCNJ9, LDLRAD3, LURAP1L, LYST, MAPK1, MED13L, MEX3D, MTFR1, MUCL3, MYO1B, MYO1G, MYO5C, NOX4, PHETA1, PHF2, PIEZO2, PLEKHH2, POGK, PPP1CB, PRSS23, PSMD2, RARA, SCN11A, SIAE, SIK3, SP9, TENM2, TFEB, TIFAB, TMEM190, TNRC6B, TTLL6, ZNF302, ZNF770, ZSWIM2
Column: 41380_2023_2310_MOESM2_ESM.xlsx-Supplementary_Table_4-Unnamed_1

Genes (9): ACTN1, BIK, CHMP4C, DDAH1, LMO2, NINJ2, PAK1, PRSS21, SLC9A1
Column: 41380_2023_2310_MOESM2_ESM.xlsx-Supplementary_Table_11-Unnamed_12

Genes (5): ALPG, CHMP4C, FLI1, LIAT1, RUFY4
Column: 41380_2023_2310_MOESM2_ESM.xlsx-Supplementary_Table_11-Unnamed_19

Paper: PMC11078760
